Paper: PMC6090316
Gene lists read by software from the paper's tables and supplementary files (Rummagene). Names were converted to human gene symbols, whatever the organism studied; row order is not kept.

Column: etm-16-02-1343.nxml--Unnamed_0
Caption: G; p.Q61R mutations in FFPE DNA and CTC DNA, were also detected in cfDNA (**Table III**)  Molecular genetics and mutational analysis of Ewing sarcomaGeneFGFR3FGFR4HRASBRAFCDKN2ATP53
Genes (6): FGFR4, CDKN2A, BRAF, FGFR3, TP53, HRAS
